Paper: PMC6767990
Source: Rummagene, which extracts columns of genes from supplementary tables. Genes are given as human symbols even where the study used another organism, and not in the table's order.

Column: Table_1.docx-0-Name
Caption: (Abdollahi et al., 2007; Seaman et al., 2007). These genes were supplied in the **Table S1**  Click here for additional data file
Genes (12): PECAM1, CXCR4, EDN1, MMP14, MMP9, MMP2, NOS3, FGF2, ANG, AKT1, B2M, KDR
